Gene lists read by software from the paper's tables and supplementary files (Rummagene). Names were converted to human gene symbols, whatever the organism studied; row order is not kept.

Genes (77): ABLIM2, ACOD1, ADORA3, AKAP6, ALOX15, ANKHD1-EIF4EBP3, APOL3, APOL4, AQP1, BCAT1, BCL2L15, BMI1, CACNG6, CAMK1, CBX6, CCDC6, CCR3, CDCP1, CEBPE, CHRFAM7A, CKB, CLTRN, COX6B2, CYP4F12, CYSLTR2, DBF4B, DHX57, DIXDC1, DNAI4, EPN2, FAHD1, FHL3, GARRE1, HHATL, HLA-DRB3, HLA-DRB4, IL33R, IL34, IPO11, KLHDC8A, KSR1, LGALS12, LYG2, MARCKSL1, METRNL, MKRN3, NPRL3, OLIG1, OLIG2, OMA1, P2RX6, PCDHGC4, PGAP1, PI15, PIK3R6, PLAAT5, PLD6, PMP22, PRB3, PRSS33, PRSS41, PTGDR2, PXT1, RAMP1, RHOBTB3, SEMA7A, SFRP5, SIGLEC8, SLC29A1, SMPD3, SRGAP3, TACR1, TRIB1, TTC12, TTC23L, UACA, VSIG4
Column: Table_1.xlsx-Supplementary_Table_2-Supplementary_Table_2_Identified_145_unique_genes_discriminating_Subclinical_from_Incipient_TB_cases
Caption: genes that were differentially expressed between distinct stages across the TB disease spectrum ( **Supplementary Table 1**)  Click here for additional data file

Paper: PMC9876034
